Paper: PMC5562054
Source: Rummagene, which extracts columns of genes from supplementary tables. Genes are given as human symbols even where the study used another organism, and not in the table's order.

Column: mmr-16-02-2075.nxml--Genes
Caption: pairs, among which 84 DEGs were consistently upregulated and 152 DEGs were consistently downregulated (**Table II**)  List of significant differentially expressed genesGRPNCRNA00313GBX2DUSP5POSTCLSLC1A6MUC16 (CA125)C8orf39CCL1HTR1DSLFN12LEN2OLIG2CAMPSALL4TMED8FOXD3DNAJC5BMMP3ONECUT2SLC24A2XIRP1TUBA3DTM7SF4FOXD1DNAH5ZBED6INHBACOL10A1CCL18HIST1H3GESM1PLA2G2FGLDCCSF2 (GMCSF)GAS2L3FAM172BPSCN8AIL24AIM2KLHDC7BDSCR6CXCL5TNNI3C1QL1DNAH11CELSR3PTPRRMGAMLOC100287559ITGB6C1orf152VWA3BEPHB2LOC148696JPH2CDKN2ATNNT1SIM2XISTLOC100775107PLOD2CNGB1RSAD2FLJ43390EGFRLOC100190986FAM63BUBXN7LOC283299ARHGAP11BBCAT1IGF2BP2IFIT3IFIT2GALNT4ATP13A3TRIOKIAA0895PTPLBWDR31ASPHD1FLJ34208IL1BPRACEDN3FABP12LOC644759KLK12SOSTDC1PROK1NCRNA00160HS3ST6LOC642366KLK5LGI3C18orf26KLK6FTLP10KRT13SDR9C7KLK13CYP4F22CWH43UPK1ASPRR2CISL1CRNNTMPRSS11BNLSPRR3MUC21SFTA2KRTDAPHOXB13-AS1SPINK5ARSFKRT4MALSPINK7KLK11LOC144817SPRR1BSBSNCLCA4TMPRSS11ATMPRSS11BPRSS3PBMUCL1FADS6KLK9LRRTM4ALOX12BRHCGRDH12TMPRSS11DKLK10DUOXA2KRT16P1WFDC5TMPRSS11FKRT78CYP2C18ENDOUTMPRSS11EKLK8SLURP1HOXB13NR0B1DSG1OLFM4ASPGSPRR2FHCG22KRT16P3CPA6KRT6CSCELCRHR1KLK7FABP4C18orf34IVLSPRR2AGJB6SPRR1ACEACAM7PPP1R3CC2orf54CCL14PRSS27FUT6LRP1BKCNK10WISP2SPRR2DCYP2B7P1CLDN8GDF6TMEM45BNEFLDAPL1FAM3DC10orf99ATP13A4PSCAGSTM5CRYMALOX12LYPD2DEGS2TP53AIP1APODPLA2G4FTMEM132CGJB2PTGDSNCCRP1KRT16P2DUOX2LOC283392C21orf15HOPXC7FXYD1VSIG10LCXCL14C1orf177PGLYRP3NDRG4SH3GL2D4S234EHSPB6KRT32C15orf59ECM1PKNOX2SLC22A3SCN2BBNIPLS100A12TPRG1F10KRT14PGLYRP4CYP2F1SCARA5DNASE1L3CD300LGFABP5CORINTGM5TMPRSS2SCN4BANXA9NEFMCD1E
Genes (13): OLIG2, MUC16, SOSTDC1, HTR1D, KLK6, CCL1, PRAC1, GBX2, GAPDH, KLK13, EDN3, KLK5, KLK12

Column: mmr-16-02-2075.nxml--Gene_symbol
Genes (206): IL1B, CYP4F22, DNAH11, PPP1R3C, SIM2, TNNI3, PGLYRP4, CYP2C18, KRTDAP, GDF6, TMPRSS11F, CCL18, CXCL5, IFIT2, KLK12, KRT32, DSG1, PRAC1, DUOX2, XIRP1, DAPL1, KLK11, CD1E, KLK9, KRT14, KLHDC7B, TMPRSS2, FABP12, JPH2, SLC1A6, IFIT3, KLK13, CCDC178, SFTA2, RHCG, NSG1, FUT6, CLCA4, H3C8, KRT78, HACD2, TMPRSS11B, ASPHD1, CCL14, ENDOU, CRYM, UBXN7, MAL, ONECUT2, GJB2, SLFN12L, MGAM, CCL1, EDN3, FXYD1, DEGS2, CIMAP2, DUOXA2, EN2, GSTM5, CORIN, ARHGAP11B, MMP3, PRSS27, IVL, CEACAM7, OLIG2, KRT4, CPA6, IL24, C7, HOPX, ASPG, KRT6C, PSCA, SPINK7, CDKN2A, DNAJC5B, EGFR, KLK10, PKNOX2, CRHR1, BCAT1, FOXD3, TMED8, PTGDS, F10, MATCAP2, NEFL, MUC21, ARSF, TPRG1, RDH12, FADS6, SDR9C7, SLC22A3, ALOX12B, TRIO, CXCL14, KLK6, PLA2G2F, CELSR3, SPRR3, RIPPLY3, TMEM45B, SPRR1A, HSPB6, IGF2BP2, FAM3D, KLK7, KLK5, FABP4, KLK8, MAB21L4, COL10A1, ESM1, WDR31, KCNK10, FOXD1, HS3ST6, CYP2F1, SALL4, HTR1D, S100A12, DNASE1L3, ECM1, GJB6, DNAH5, NEFM, TMEM132C, GRP, SCN8A, SH3GL2, SPRR2F, KRT13, C1QL1, TMPRSS11A, VSIG10L, ALOX12, SOSTDC1, OLFM4, GALNT4, CWH43, TGM5, PLOD2, LRP1B, PGLYRP3, ANXA9, ATP13A3, GAS2L3, TMPRSS11E, PLA2G4F, SPRR2A, SPINK5, INHBA, WFDC5, PRAC2, RSAD2, SPRR2D, GPR15LG, EPHB2, UPK1A, GLDC, SCN4B, NCCRP1, MINDY2, SPRR1B, VWA3B, ITGB6, PROK1, HOXB13, AIM2, FABP5, PTPRR, ATP13A4, SCEL, APOD, ZBED6, BNIPL, SLURP1, LGI3, TNNT1, LYPD2, ISL1, NR0B1, DYNAP, DCSTAMP, TP53AIP1, SCARA5, GBX2, PRSS3, LRRTM4, CAMP, SLC24A2, CD300LG, SCN2B, MUC22, TMPRSS11D, CLDN8, NDRG4, CNGB1, CCN5, TUBA3D, INSYN1, CRNN, SBSN
